Paper: PMC11082642
Gene lists read by software from the paper's tables and supplementary files (Rummagene). Names were converted to human gene symbols, whatever the organism studied; row order is not kept.

Column: Supplementary_Data2.pdf-0-Table_SI_Appendix_to_Fig_1
Genes (9): IL6 CCL2 IL5 CXCL10 CCL4 VEGFA CCL3 IL6R IL15

Column: Supplementary_Data2.pdf-8-IL-17
Genes (7): CCL11 CCL5 CCL3 CCL2 CCL4 CXCL10 VEGFA

Column: Supplementary_Data2.pdf-9-Table_SVI_Differences_in_plasma_cytokines_according_to_sex_of_the_patients
Genes (9): IL5 IL4 IL9 IL7 IL6R IL2 IL10 IL13 IL6

Column: Supplementary_Data2.pdf-10-IL-15
Genes (8): CCL4 CCL2 CCL3 CXCL10 IL17A CCL11 CCL5 VEGFA
